Paper: PMC8781249
Source: Rummagene, which extracts columns of genes from supplementary tables. Genes are given as human symbols even where the study used another organism, and not in the table's order.

Column: sensors-22-00481.nxml--No
Caption: qmaxday, and 1 deformation factor (last monthly velocity of deformation v), as shown in **Table 1**  Triggering factors used to carry out displacement predictionsF1F2F3F4F5F6F7F8F9F10
Genes (8): ATP5PF, F10, F2, F3, F5, F7, F8, F9
